Source: Rummagene, which extracts columns of genes from supplementary tables. Genes are given as human symbols even where the study used another organism, and not in the table's order.

Genes (724): AAK1, ABCA1, ABCA2, ABCA7, ABCC4, ABHD2, ABTB2, ACKR1, ACOD1, ACOT7, ACOX2, ACSL1, ACSL4, ACSS3, ACVR1B, ADA, ADAM12, ADAM19, ADAM8, ADAMTS4, ADAMTS7, ADAMTS9, ADAMTSL4, ADCY6, ADCYAP1R1, ADGRD1, ADGRE1, ADGRE5, ADGRG3, ADIPOR2, ADRB2, AEBP1, AFAP1, AGT, ALDH1A3, ALOX15, ALOX15B, ALOX5AP, AMIGO1, AMPD2, AMPD3, ANGPTL4, ANTXR2, AOAH, APBB1IP, AQP3, ARHGAP25, ARHGAP30, ARHGAP42, ARHGEF2, ARHGEF26, ARHGEF40, ARID3A, ARL4A, ARL4D, ARRDC2, ARRDC3, ARRDC4, ARSB, ASIC3, ATF3, ATF5, ATG16L2, ATP13A4, ATRAID, AXIN2, BACE2, BAG3, BATF3, BCAR1, BCL3, BDH1, BDKRB2, BHLHE40, BHLHE41, BIRC3, BMERB1, BST1, BTBD3, BTK, C12orf75, C16orf54, C19orf38, C1QTNF6, C2, C3orf52, C5AR1, C5AR2, CA2, CALCRL, CAMSAP3, CAPN14, CAPN3, CAPN6, CASP4, CASP7, CCBE1, CCDC184, CCDC69, CCDC88A, CCDC88B, CCL2, CCL5, CCN1, CCND2, CCRL2, CD101, CD163, CD248, CD276, CD40, CD48, CD53, CD55, CD68, CD69, CD83, CDH3, CDKN1A, CDKN2D, CEMIP, CFP, CH25H, CHI3L1, CHI3L2, CHST11, CIITA, CKAP4, CLDN8, CLEC12A, CLEC4A, CLIC1, CLMN, CLSPN, CLSTN3, CMKLR1, CNP, COL25A1, COL9A1, CORO1A, CORO2A, COTL1, CPNE2, CPOX, CRELD2, CROCC2, CSF1, CSF2RA, CSF3R, CTPS1, CTSC, CTSH, CTSS, CX3CL1, CXCL13, CXCL16, CYBA, CYBB, CYP11A1, CYP24A1, CYP2B6, CYP7B1, CYRIB, CYTH4, DAGLB, DCXR, DGAT2, DGLUCY, DHX58, DKK3, DLC1, DLG3, DMXL2, DOK2, DPY19L1, DRAM1, DUSP10, DUSP2, DUSP4, DUSP6, E2F2, E2F3, ECHDC2, ECM1, EFEMP2, EFHD2, EFNB2, EGR1, EGR2, EHBP1L1, EHD1, EHHADH, EIF1, EIF4E3, ELF3, ELF4, EMILIN1, EMILIN2, EMP3, ENO4, ENTPD2, ERRFI1, ESM1, ETS2, EVA1C, EXOC3L4, F13A1, F5, FA2H, FADS2, FADS3, FAH, FAM111A, FAM167A, FAM234B, FAT2, FBP2, FBXL19, FBXO10, FCER1G, FGD3, FGFRL1, FGL2, FLVCR2, FMNL1, FMNL3, FOS, FOSB, FTH1, FXYD5, FYB1, FZD5, FZD7, GADD45A, GADD45G, GALM, GAPT, GAS7, GATA3, GBP5, GFPT2, GIPC2, GLDN, GLI2, GLIPR2, GLT8D2, GMFG, GMIP, GNA15, GNAI2, GPAT3, GPAT4, GPR84, GRAMD2A, GRHL3, GSS, GYG2, H1-0, H1-3, HCLS1, HHIPL2, HK3, HLF, HMOX1, HNRNPLL, HS3ST1, HSH2D, HSPA6, HYOU1, ICAM1, ICAM2, IDH3A, IDO1, IFI44L, IFI6, IFITM1, IFITM3, IFNAR1, IFNAR2, IGSF3, IKBKE, IL10RA, IL18R1, IL18RAP, IL1B, IL1R2, IL1RAP, IL1RN, IL21R, IL27RA, IL2RA, IL2RG, IL33R, IL34, IL6R, IL6ST, INTS6L, IPCEF1, IRF1, IRF9, IRX1, IRX3, IRX5, ISG15, ITGA2, ITGA5, ITGAL, ITGAV, ITGB2, ITGB6, JAK2, JAK3, JCHAIN, JUNB, KCNB1, KCNK5, KCNMA1, KCTD12, KCTD2, KDM6B, KLF10, KLF16, KLF4, KLK10, KRT14, KRT15, KRT19, KRT24, KSR1, LAPTM5, LAT2, LCP1, LDHA, LGALS3, LHFPL2, LIPA, LITAF, LMNB1, LOXL2, LPAR3, LPCAT2, LPGAT1, LPIN1, LPL, LRAT, LRP2, LRRC25, LSS, LTB, LYPD3, LYZ, MAFB, MAMLD1, MANF, MAP1A, MAP3K13, MAP3K14, MAP3K6, MAP3K8, MAPK4, MARCHF3, MARCKS, MARCKSL1, MBOAT1, MCAM, MCEMP1, MCTP2, MDFI, ME2, MEDAG, MEFV, METRNL, MFHAS1, MFSD2A, MGAT5, MICAL1, MICALL2, MILR1, MITF, MKNK1, MKNK2, MLXIPL, MMP14, MMP19, MOB3C, MPC2, MPZL2, MROH2B, MS4A8, MST1R, MSTN, MTMR10, MX2, MXD1, MXRA5, MYBPC2, MYBPH, MYC, MYO1F, MYO1G, N4BP3, NAIP, NAV1, NCF1, NCF2, NCKAP1L, NDRG4, NELL2, NFAM1, NFE2, NFIL3, NFIX, NFKB1, NFKB2, NFKBIA, NFKBIE, NID2, NLRC4, NLRC5, NLRP3, NOD1, NOS1, NOS2, NR4A1, NR5A2, NXNL2, OAF, OAS2, OCSTAMP, OLFML2B, ORAI1, OSCAR, OSGIN1, OSM, P2RY2, PABPC1L, PAQR7, PARP14, PARP3, PDE1B, PDE4B, PDIA4, PER1, PFKFB3, PFKFB4, PGK1, PGLYRP2, PKD2L1, PKM, PLA2G3, PLA2G5, PLAC8, PLAU, PLAUR, PLCE1, PLEK, PLEKHA4, PLEKHA6, PLEKHO2, PLEKHS1, PLPP3, POLE, POSTN, POU2F1, PPARA, PPARGC1A, PPM1K, PPP1R15A, PRADC1, PRC1, PRDM1, PREX1, PRKAA2, PRND, PROCR, PRR5L, PRSS22, PSORS1C2, PSTPIP1, PSTPIP2, PTAFR, PTGES, PTGS2, PTPRC, PTPRE, PTX3, RAB18, RAB20, RAB8B, RAC2, RALGAPA2, RALGDS, RAP1GAP2, RAPGEFL1, RASA2, RASGEF1A, RASGEF1B, RASGRP2, RASGRP4, RASSF2, RBM20, RBM43, RBMS1, REEP6, RELB, RETSAT, RGS16, RGS19, RGS2, RHOG, RHOQ, RHOV, RHPN2, RILPL2, RIN3, RIPOR3, RND1, RNF144A, RNF183, RNF19B, RNF41, RNF43, RORA, RRAD, RSAD2, RUBCNL, RUNDC1, RUSC2, S100A12, S100A14, S100A16, S100A2, S100A4, S100A8, S100A9, S1PR5, SAMD9, SAMSN1, SBNO2, SCNN1D, SDC2, SDC4, SDR9C7, SDS, SELENBP1, SELL, SELP, SELPLG, SEMA4B, SEMA4C, SEMA4D, SEMA6A, SEMA7A, SEPTIN5, SERPINA1, SERPINB8, SERPINE1, SERPINE2, SERPINH1, SERTAD4, SFN, SFRP4, SGK1, SGPP2, SH2B2, SH3BGRL2, SH3PXD2B, SH3RF1, SH3TC2, SKAP2, SLA, SLAMF6, SLC11A1, SLC13A5, SLC15A3, SLC16A1, SLC16A3, SLC16A6, SLC1A4, SLC25A19, SLC25A4, SLC26A4, SLC27A6, SLC28A3, SLC2A6, SLC31A2, SLC34A2, SLC35C1, SLC37A2, SLC37A3, SLC38A3, SLC39A14, SLC43A2, SLC46A2, SLC6A12, SLC6A14, SLC6A9, SLC7A5, SLC7A7, SLC9A5, SLCO4A1, SMAD1, SNTA1, SNX20, SNX24, SOCS3, SPI1, SPON1, SPTBN2, SPTSSA, SPX, SRC, SREBF1, SRGN, SRXN1, SSH2, ST6GALNAC6, ST8SIA4, STEAP4, STK10, STK17A, STK17B, STRA6, STX2, STX3, SUSD3, SUSD6, SYBU, SYK, SYT17, TACSTD2, TAGAP, TAGLN2, TASL, TBC1D24, TBC1D9, TCN1, TEAD4, TENT5C, TFEC, TFF3, TFRC, TGFBI, TGM1, TGM2, TGM3, THBD, THBS2, THEM4, THEMIS2, TIAM1, TIAM2, TIMP1, TLR2, TMEM106A, TMEM132B, TMEM156, TMEM176A, TMEM176B, TMEM25, TMEM51, TMOD4, TMPRSS6, TNC, TNF, TNFAIP2, TNFAIP3, TNFAIP6, TNFRSF18, TNFRSF1B, TNFRSF21, TNFRSF6B, TNFSF13, TNIP1, TOB1, TPD52L1, TRAF2, TRAF3, TRAF3IP3, TREML2, TRIB1, TRIB3, TRIM47, TRPV6, TSKU, TSPAN1, TSPAN17, TSPAN32, TSPO, TUBB4B, TUBB6, TXN, TYROBP, UBA7, UBD, UCP2, UGDH, UPP1, VASP, VAT1L, VAV1, VCAN, VMP1, VNN1, VNN2, VSTM1, VWA7, WDFY3, WDFY4, WFDC2, WIPF1, WIPI1, WLS, WNK4, ZC3H12A, ZDHHC18, ZDHHC2, ZDHHC23, ZEB2, ZFAND2A, ZFP36, ZFP36L2, ZNF436, ZSWIM4
Column: 12864_2019_5781_MOESM5_ESM.xlsx-O_gene_exp-gene
Caption: (0) showed 1079 significantly differentially expressed loci (for list of loci see Additional file **5**)  Lists of differentially expressed genes comparing pathogen-challenged and non-challenged udder quarters for non-depleted (0) and depleted RNA samples (protocol variants A and B) at q < 0.05 used for upload into IPA pathway analysis. (XLSX 70 kb)

Genes (679): AAK1, ABCA1, ABCC4, ABHD2, ABTB2, ACKR1, ACOD1, ACSL1, ACSL5, ACSS2, ACSS3, ACVR1B, ADAM12, ADAM19, ADAM8, ADAMTS4, ADAMTS7, ADCY6, ADCYAP1R1, ADGRD1, ADGRE1, ADGRE5, ADGRG3, ADORA2A, ADRB2, AFAP1, AGT, ALAS1, ALDH1A3, ALOX15, ALOX15B, ALOX5AP, AMPD2, AMPD3, ANGPTL4, ANTXR2, AOAH, APBB1IP, AQP3, AQP9, ARHGAP25, ARHGAP30, ARHGAP42, ARHGAP45, ARHGEF2, ARHGEF26, ARID3A, ARID5B, ARL4A, ARL4D, ARRDC3, ARRDC4, ARSB, ASB8, ASIC3, ATF3, ATF5, ATG16L2, ATP2B4, ATP8B2, BACE2, BAG3, BATF3, BCAR1, BCL3, BDH1, BDKRB2, BEND5, BHLHE40, BHLHE41, BIRC3, BPIFA1, BPIFB1, BTBD3, BTG2, BTK, C16orf54, C19orf38, C1QTNF1, C1QTNF6, C2, C2orf72, C5AR1, C5AR2, CA2, CALCRL, CAPN14, CAPN3, CASP4, CASP7, CBL, CCBE1, CCDC184, CCDC88A, CCL16, CCL2, CCL5, CCN1, CCRL2, CD101, CD163, CD244, CD248, CD276, CD40, CD48, CD53, CD55, CD69, CD80, CD83, CDC42EP3, CDH3, CDKN1A, CDKN2D, CEMIP2, CFP, CH25H, CHI3L1, CHI3L2, CHST11, CHST15, CKAP4, CLDN8, CLEC12A, CLEC4A, CLEC5A, CLIC1, CLMN, CLSPN, CLSTN3, CMKLR1, COL9A1, CORO2A, COTL1, CPNE2, CPOX, CRABP1, CRELD2, CROCC2, CSF1, CSF2RA, CTPS1, CTSC, CTSH, CTSS, CX3CL1, CXCL13, CXCL16, CYBA, CYBB, CYP11A1, CYP24A1, CYP2B6, CYP7B1, CYRIB, CYTH4, DAGLB, DCXR, DENND11, DGAT2, DGLUCY, DHX58, DKK3, DKK4, DMXL2, DNAJC13, DRAM1, DUSP2, DUSP6, E2F2, E2F3, ECM1, EFEMP2, EGR1, EGR2, EHBP1L1, EHHADH, EIF4E3, ELF3, ELF4, EMILIN1, EMILIN2, EMP3, ENTPD2, ERC1, ERF, ETS2, EVA1C, EVI2B, EXOC3L4, F13A1, F3, F5, FADS3, FAH, FBP2, FBXO10, FCER1G, FCER2, FGF7, FGFRL1, FGL2, FLVCR2, FMNL1, FMNL3, FMO4, FOS, FOSB, FSCN1, FSTL3, FXYD5, FYB1, FZD7, GADD45A, GADD45G, GALM, GATA3, GBP5, GFPT2, GGA2, GJA1, GLT8D2, GMFG, GMIP, GNA15, GNAI2, GPAT3, GPAT4, GPR137B, GPR84, GRAMD2A, GRHL3, GSAP, GSS, H1-0, H1-3, HABP4, HACD4, HAS3, HCK, HCLS1, HIPK1, HIVEP3, HK3, HLF, HMOX1, HNRNPLL, HRH1, HRH2, HS3ST1, HSH2D, HSPA6, HSPB6, HYOU1, ICAM1, ICAM2, IDH3A, IDO1, IFIH1, IFIT2, IFITM1, IFITM3, IFNAR1, IFNAR2, IGF1, IGSF3, IL10RA, IL18BP, IL18R1, IL18RAP, IL1B, IL1R2, IL1RAP, IL1RN, IL27RA, IL2RA, IL2RG, IL33R, IL34, IL6, IL6R, IL6ST, IPCEF1, IRF1, IRF9, IRX1, IRX3, IRX5, ISG15, ITGA2, ITGA4, ITGA5, ITGAL, ITGAM, ITGAV, ITGB2, ITGB6, JAK3, JUNB, KCNB1, KCNE3, KCNE4, KCNK5, KDM6B, KLF10, KLF7, KLK10, KRT14, KRT15, KSR1, LAMC2, LAT2, LCP1, LDHA, LGALS1, LGALS3, LHFPL2, LIPA, LMNB1, LOXL2, LPAR3, LPCAT2, LPIN1, LPL, LRAT, LRP2, LRRC25, LRRC32, LSS, LTB, LYPD3, LYZ, MANF, MANSC4, MAP1A, MAP3K14, MAP3K8, MAPK4, MAPRE2, MARCHF3, MARCKSL1, MAST4, MBOAT1, MCAM, MCEMP1, MDFI, ME1, ME2, MEDAG, MEFV, MEGF9, METRNL, MFHAS1, MFSD2A, MGAT5, MILR1, MITF, MKNK1, MMP14, MMP19, MOB3C, MPC2, MPZL2, MR1, MS4A8, MSMO1, MSTN, MTHFR, MX2, MXRA5, MYBPC2, MYBPH, MYC, MYO1E, MYO1F, NABP1, NAIP, NCAPH, NCF1, NCF2, NCKAP1L, NELL2, NFAM1, NFE2, NFIL3, NFKB1, NFKB2, NFKBIA, NFKBIB, NFKBIE, NHSL2, NID2, NINJ1, NLRC5, NOD1, NOTCH2, NOTCH3, NR4A1, OAF, OAS2, OCSTAMP, OLFM4, ORAI1, OSCAR, P2RY2, PABPC1L, PACS1, PARP3, PDE4B, PDGFRA, PDPN, PDZRN3, PFKFB3, PFKFB4, PGK1, PGLYRP2, PKM, PLA2G3, PLA2R1, PLAC8, PLAU, PLAUR, PLEK, PLEKHA4, PLEKHO2, PLEKHS1, PLXNC1, POLE, POSTN, PPM1K, PPP1R15A, PRADC1, PRC1, PRDM1, PREX1, PRKAA2, PRND, PROCR, PRR5L, PRSS22, PSTPIP1, PSTPIP2, PTAFR, PTGES, PTGFRN, PTGS2, PTPRC, PTPRE, RAB18, RAB20, RAB7B, RAC2, RAI2, RALGAPA2, RALGDS, RAP1GAP2, RASGEF1A, RASGEF1B, RASGRP4, RASSF2, RBM43, RBMS1, RBP1, REEP6, RELB, RETN, RETSAT, RGS16, RGS19, RGS2, RHOG, RHOQ, RHPN2, RILPL2, RIPOR3, RND1, RNF122, RNF183, RNF19B, RNF43, RRAGD, RSAD2, RUBCNL, RUSC2, RYR1, S100A11, S100A12, S100A14, S100A2, S100A4, S100A8, S100A9, S1PR4, SAMD9, SAMSN1, SASH3, SBNO2, SCAMP5, SCIMP, SCNN1D, SDC4, SDCBP, SDR9C7, SDS, SELENBP1, SELL, SELP, SELPLG, SEMA4B, SEMA4C, SEMA4D, SEMA5A, SEMA6A, SEMA7A, SEPTIN5, SERPINE1, SERPINE2, SERPINF2, SERTAD4, SESN3, SFRP1, SFRP4, SGK1, SGPP2, SH2B2, SH3BGRL2, SH3PXD2B, SH3RF1, SH3TC2, SKAP2, SLA, SLAMF6, SLC11A1, SLC13A5, SLC15A3, SLC16A1, SLC16A3, SLC16A6, SLC1A4, SLC25A1, SLC26A4, SLC27A6, SLC28A3, SLC2A6, SLC31A2, SLC34A2, SLC35C1, SLC37A2, SLC37A3, SLC43A2, SLC44A4, SLC46A2, SLC6A12, SLC6A14, SLC6A9, SLC7A5, SLC7A7, SLC9A1, SLC9A5, SLCO4A1, SMAD1, SNAI1, SNTA1, SNTB1, SNX20, SNX24, SOCS3, SPI1, SPN, SPSB1, SPTBN2, SPTLC3, SPX, SRC, SRGN, SRXN1, SSH2, STEAP4, STK10, STK17A, STK17B, STRA6, STX11, STX2, SUSD6, SYT17, TACSTD2, TAGAP, TAGLN2, TARM1, TASL, TBC1D2B, TBC1D9, TCN1, TEAD4, TECTB, TENM2, TFEC, TFRC, TGFBI, TGM1, TGM2, TGM3, THBD, THBS2, THEM4, THEMIS2, THRSP, TIMP1, TLR2, TMEM106A, TMEM132B, TMEM156, TMEM158, TMEM176A, TMEM176B, TMEM25, TMEM51, TMPRSS6, TNC, TNF, TNFAIP2, TNFAIP3, TNFAIP6, TNFRSF12A, TNFRSF18, TNFRSF1B, TNFRSF21, TOB1, TPD52L1, TRAF3IP3, TREM1, TREML2, TREX1, TRIB1, TRIB3, TRIM47, TSKU, TSPAN1, TSPAN32, TSPO, TUBA4A, TXN, TYROBP, UBA7, UBD, UCP2, UGDH, UPP1, VASH2, VAT1L, VAV1, VCAN, VMP1, VNN1, VNN2, VSTM1, VWA7, WDFY3, WFDC2, WIPF1, WIPI1, WLS, XPO6, ZC3H12A, ZCCHC14, ZDHHC18, ZDHHC2, ZDHHC23, ZEB2, ZFAND2A, ZFP36, ZFP36L2, ZNF385A, ZNF436, ZSWIM4, ZSWIM6, ZYX
Column: 12864_2019_5781_MOESM5_ESM.xlsx-A_gene_exp-gene

Genes (760): AAK1, ABCA1, ABCA2, ABCC4, ABHD2, ABTB2, ACKR1, ACOD1, ACOT7, ACSL1, ACSL4, ACSL5, ACTN3, ACVR1B, ADAM12, ADAM17, ADAM19, ADAM8, ADAMTS4, ADAMTS7, ADAMTS9, ADCY6, ADCYAP1R1, ADGRD1, ADGRE1, ADGRE3, ADGRE5, ADGRG3, ADIPOR2, ADORA2A, ADRB2, AFAP1, AGT, AKNA, ALDH1A3, ALOX15, ALOX15B, ALOX5AP, AMIGO1, AMPD2, AMPD3, ANGPTL4, ANO6, ANTXR2, AOAH, APBB1IP, AQP3, ARHGAP25, ARHGAP30, ARHGAP4, ARHGAP42, ARHGAP45, ARHGEF2, ARID3A, ARID5B, ARL11, ARL4D, ARRDC3, ARRDC4, ARSB, ASB8, ASIC3, ATF3, ATF5, ATG16L2, ATP11C, AXIN2, BACE2, BAG3, BATF, BATF3, BCAR1, BCKDHA, BCL3, BDH1, BDKRB2, BHLHE40, BHLHE41, BICC1, BIRC3, BPIFA1, BPIFB1, BTBD3, BTK, C12orf75, C16orf54, C19orf38, C1QTNF6, C2, C2orf72, C3orf52, C5AR1, C5AR2, CA2, CALCRL, CAPN14, CAPN3, CASP4, CASP7, CBL, CBLN3, CCBE1, CCDC184, CCDC88A, CCDC88B, CCL11, CCL16, CCL2, CCL20, CCL5, CCN1, CCND2, CCR2, CCR7, CCRL2, CD101, CD163, CD200, CD248, CD274, CD276, CD40, CD48, CD53, CD55, CD69, CD83, CDH3, CDKN1A, CDKN2D, CEMIP, CEMIP2, CFP, CGAS, CH25H, CHI3L1, CHI3L2, CHST11, CHST15, CKAP4, CLDN10, CLDN8, CLEC12A, CLEC4A, CLEC4D, CLEC5A, CLIC1, CLSTN3, CMTM3, COG2, CORO1A, CORO2A, COTL1, CPM, CPNE2, CPOX, CRABP1, CRELD2, CROCC2, CSF1, CSF2RA, CTPS1, CTSS, CX3CL1, CXCL13, CXCL16, CYBA, CYP11A1, CYP24A1, CYP2B6, CYP7B1, CYRIB, CYTH4, DAGLB, DCXR, DENND11, DGAT2, DGLUCY, DHX58, DKK3, DKK4, DMXL2, DNAJC13, DPY19L1, DRAM1, DUSP10, DUSP2, DUSP6, E2F2, E2F3, ECM1, EGR1, EGR2, EHBP1L1, EHHADH, EIF4E3, ELF3, ELF4, EMID1, EMILIN1, EMILIN2, EMP2, EMP3, ENTPD2, ESM1, ETS2, EVA1C, EXOC3L4, F13A1, F5, FA2H, FADS3, FAH, FAM111A, FAM167A, FAM20A, FAM78A, FBP2, FBXL19, FBXO10, FCER1G, FFAR2, FGD3, FGL2, FHL3, FLRT2, FLVCR2, FMNL1, FMNL3, FMO4, FOS, FOSB, FOSL2, FXYD5, FYB1, FZD7, GADD45A, GADD45G, GALM, GAS7, GATA3, GBP5, GFPT2, GJA1, GLIPR2, GLT8D2, GMFG, GMIP, GNA15, GNAI2, GPAT3, GPAT4, GPR137B, GPR84, GRAMD2A, GSAP, GSS, H1-0, H1-10, H1-3, HABP4, HAS3, HCK, HCLS1, HES2, HK3, HLF, HMOX1, HNRNPLL, HRH2, HS3ST1, HSH2D, HSPA6, HSPB6, HTR7, HYOU1, ICAM1, ICAM2, IDH3A, IDO1, IER5, IFIH1, IFITM1, IFITM3, IFNAR1, IFNAR2, IGF1, IGSF3, IKBKE, IL10RA, IL18R1, IL18RAP, IL1B, IL1R2, IL1RAP, IL1RN, IL21R, IL27RA, IL2RA, IL2RG, IL33R, IL34, IL6, IL6R, IL6ST, IPCEF1, IRF1, IRF9, IRX1, IRX3, IRX5, ISG15, ITGA4, ITGA5, ITGAL, ITGAM, ITGAV, ITGB2, ITGB6, JAK3, JUNB, KCNB1, KCNE4, KCNK5, KCTD12, KCTD2, KDM6B, KIAA0930, KLF10, KLF7, KLK10, KMO, KRT14, KRT15, KSR1, LAMC2, LAMC3, LAT2, LCP1, LDHA, LGALS1, LGALS3, LHFPL2, LIF, LMNB1, LOXL2, LPAR3, LPCAT2, LPGAT1, LPIN1, LRAT, LRP2, LRRC25, LSS, LTB, LY86, LYN, LYPD3, LYZ, MAB21L3, MAB21L4, MAMLD1, MANF, MANSC4, MAP1A, MAP3K14, MAP3K6, MAP3K8, MAP4K1, MAPRE2, MARCHF3, MARCKSL1, MAST4, MBOAT1, MCAM, MCEMP1, MCTP2, MDFI, ME1, ME2, MEDAG, MEFV, METRNL, MFHAS1, MFSD2A, MGAT5, MICAL1, MICALL2, MID1IP1, MISP, MITF, MKNK1, MLKL, MLXIPL, MMP14, MMP19, MMP9, MOB3C, MPC2, MPZL2, MR1, MS4A8, MSC, MSMB, MSMO1, MSTN, MTHFR, MX2, MXD1, MXRA5, MYBPC2, MYBPH, MYC, MYO1F, MYO1G, MYOF, NABP1, NAIP, NAV1, NCF1, NCF2, NCKAP1L, NCKAP5L, NDRG4, NELL2, NFAM1, NFE2, NFE2L3, NFIL3, NFKB1, NFKB2, NFKBIA, NFKBIE, NHSL2, NIBAN3, NID2, NLRC4, NLRC5, NLRP3, NOS2, NOTCH2, NOTCH3, NR4A1, NRAP, NRCAM, NRG1, NXNL2, OAS2, OLFM4, OLFML3, ORAI1, OSCAR, OSGIN1, OSGIN2, OSM, PABPC1L, PACS1, PADI4, PAQR7, PARM1, PARP3, PCBD1, PCYT2, PDE4B, PDGFRA, PDPN, PDZRN3, PER1, PFKFB3, PFKFB4, PGK1, PGLYRP2, PGS1, PHTF1, PKM, PLA2G3, PLA2G5, PLAC8, PLAU, PLAUR, PLEK, PLEKHA4, PLEKHO2, PLEKHS1, PLXNC1, POLE, PPM1K, PPP1R15A, PRC1, PRDM1, PREX1, PRKAA2, PRND, PROCR, PRR13, PRR5L, PRSS22, PSTPIP1, PSTPIP2, PTAFR, PTGER3, PTGES, PTGFRN, PTGS2, PTHLH, PTP4A3, PTPN1, PTPRC, PTPRE, PTX3, RAB18, RAB20, RAB7B, RAC2, RALGAPA2, RAP1GAP2, RASGEF1A, RASGEF1B, RASGRP2, RASGRP4, RASSF2, RBM20, RBM43, RBMS1, REEP6, RELB, RETSAT, RGS14, RGS16, RGS19, RGS2, RHOG, RHOQ, RHOV, RHPN2, RIDA, RILPL2, RIN3, RIPOR3, RND1, RNF122, RNF183, RNF19B, RNF41, RNF43, ROBO1, RSAD2, RUBCNL, RUSC2, RYR1, S100A12, S100A14, S100A16, S100A2, S100A4, S100A8, S100A9, SACK1F, SAMD9, SAMSN1, SBNO2, SCAMP5, SCEL, SCIMP, SCNN1D, SDC2, SDC4, SDR9C7, SDS, SELENBP1, SELL, SELP, SELPLG, SEMA4B, SEMA4C, SEMA4D, SEMA6A, SEMA7A, SEPTIN5, SERPINA1, SERPINB13, SERPINB8, SERPINE1, SERPINE2, SERPINF2, SERTAD4, SESN3, SFRP4, SGK1, SGPP2, SH2B2, SH3BGRL2, SH3BP4, SH3KBP1, SH3PXD2B, SH3TC2, SKAP2, SLA, SLAMF6, SLAMF8, SLC11A1, SLC13A3, SLC13A5, SLC15A3, SLC16A1, SLC16A3, SLC19A1, SLC1A4, SLC23A2, SLC25A24, SLC26A4, SLC2A6, SLC31A2, SLC34A2, SLC35C1, SLC37A2, SLC37A3, SLC38A3, SLC39A2, SLC43A2, SLC44A4, SLC46A2, SLC5A9, SLC6A14, SLC6A6, SLC6A9, SLC7A5, SLC7A7, SLCO4A1, SMAD1, SNAI1, SNTA1, SNTB1, SNX20, SNX24, SOCS3, SPI1, SPNS3, SPTBN2, SPTSSA, SPX, SREBF1, SRGN, SRXN1, SSH2, ST8SIA4, STEAP4, STK10, STK17A, STK17B, STRA6, STX11, STX2, STX3, SVOPL, SYBU, SYK, SYT11, SYT17, TACSTD2, TAGAP, TAGLN2, TARM1, TASL, TBC1D24, TBC1D2B, TBC1D9, TCN1, TEAD4, TECTB, TENM2, TFEC, TFF3, TFRC, TGFBI, TGM1, TGM2, TGM3, THBD, THBS2, THEM4, THEMIS2, THRB, TIAM1, TIMP1, TLR2, TMEM106A, TMEM132B, TMEM156, TMEM158, TMEM176A, TMEM176B, TMEM51, TMEM64, TMEM74B, TMPRSS6, TNC, TNF, TNFAIP2, TNFAIP3, TNFAIP6, TNFRSF12A, TNFRSF1B, TNFRSF21, TNFSF9, TOB1, TP53INP2, TPD52L1, TRAF2, TRAF3IP3, TRANK1, TREM1, TREML2, TREX1, TRIB1, TRIM10, TRIM47, TRPV3, TSHZ2, TSKU, TSPAN1, TSPO, TTYH2, TUBB6, TXN, TYK2, TYROBP, UBA7, UBASH3B, UBD, UCP2, UGDH, UNC13D, UPP1, VAT1L, VAV1, VCAN, VMP1, VNN1, VNN2, VSTM1, VWA7, WDFY3, WDFY4, WFDC2, WIPF1, WIPI1, WLS, XPO6, ZC3H12A, ZDHHC18, ZDHHC2, ZEB2, ZFAND2A, ZFP36, ZFR, ZNF385A, ZNF436, ZSWIM4, ZSWIM6
Column: 12864_2019_5781_MOESM5_ESM.xlsx-B_gene_exp-gene

Paper: PMC6530097
